Paper: PMC11063928
Gene lists read by software from the paper's tables and supplementary files (Rummagene). Names were converted to human gene symbols, whatever the organism studied; row order is not kept.

Column: CTI2-13-e1508-s002.xlsx-S3_-_WGCNA-Unnamed_1
Genes (89): RCSD1, NLRP3, DRC8, FCRLA, CREG1, MGST3, FCRL2, RAB7B, FAM78B, WDR41, GNG4, KMO, FH, NID1, CSRP1, MB21D2, ARHGEF10L, RGS2, RFTN1, PTCRA, RGS13, F5, PGBD5, H2AC21, LAD1, AKR1A1, SPCS1, RPA3, RP9, ATP5IF1, DDOST, S100A8, RALGPS2, ACOT7, UAP1, FCMR, CD1A, ACTN2, FBLN2, SCCPDH, NUAK2, SSR3, UTP25, SNRPE, TMEM54, CD247, NFIA, ATP2B4, CR2, NUF2, ASPM, RAD54L, ELF3, ATF3, CNN3, HEYL, FAIM, SMYD3, CCNA2, LZTFL1, TTC24, EXO1, FCGR2B, SARS1, AGRN, S100A1, LAMTOR2, INKA2, RYR2, IQCB1, EAF2, ATP1B1, FCRLB, EPRS1, ANP32E, KIF14, JAM2, CLIC4, FCER1A, LMO4, PLA2G4A, NUCKS1, BATF3, SLAMF7, DEK, KCNK1, TSPAN2, MAD2L1, CD74

Column: CTI2-13-e1508-s002.xlsx-S3_-_WGCNA-Unnamed_2
Genes (93): APP, TXNIP, KDELR2, HPGD, MARCKSL1, CD1C, TOR3A, TUBB, CSF1, FCRL4, CAMP, NRROS, NSL1, CD86, RGS1, SELL, UCP2, MANF, POU2AF1, IRF6, GLRX2, TTF2, PTK2, PHF14, TREM1, ACKR1, SEMA4A, TBC1D9, XCL1, HMCES, UBA5, STMN1, FAM3C, NASP, S100A4, NCF1, EDEM1, H2BC18, UBE2T, TCHH, NIBAN1, DNAJC19, FOXP1, VCAN, MCM7, CENPK, RGS16, DHCR24, NHSL3, PHGDH, PLA2G2A, ACKR4, CDCA8, ZBTB8A, COL16A1, PER3, IFI6, ACBD6, IL10, S100A9, NTRK1, EBNA1BP2, FSTL1, PARP1, ITGB3BP, SERBP1, PARP6, S100A3, MTARC2, GLUL, NGLY1, SLC44A3, CTH, MTHFD2L, GMPPB, ALDH7A1, MIXL1, G0S2, PSEN2, B4GALT3, MTF2, TNFSF4, GAB1, USP48, DTL, MAP1A, RAB25, DAPP1, PTGS2, CR1, CLSPN, TGFBR3, FMC1-LUC7L2

Column: CTI2-13-e1508-s002.xlsx-S3_-_WGCNA-Unnamed_3
Genes (94): RNASET2, SLC16A1, TLR10, LAMTOR5, FCRL3, IL6, SRP72, PRCC, CD101, FCGR1A, PLSCR4, S100A13, AIF1, PABPC4, DCK, CDKN2C, S100A6, PTP4A2, GIPC2, RIBC2, GPX1, TMEM45A, CASP3, HSD11B1, CREB3L2, LYN, GNL3, RAB13, SLAMF1, TPD52, ISG15, BRI3, SDC3, SRPRB, EPHX1, CACNA1D, RAB6B, PCBD2, KCTD3, GAS2L3, FGR, OSTC, LMNA, H2AZ1, SMC4, CDK6, FCRL1, ECT2, SYPL1, EOMES, ELL3, IGSF8, EZH2, ALCAM, H2AZ2, GCSAM, SSR2, CXCL3, CD79A, PSMD2, ETV3, DPYD, DHRS9, CTPS1, PDIA5, CENPU, LAMA4, CAMK1, RIMKLA, HSD17B4, IGFBP7, F3, H2AC20, LIN9, MGAT4B, RGS18, FASLG, PSRC1, CDCA7L, CTTNBP2NL, RCC1, RBBP4, DBI, PLEKHF2, ANLN, FCRL5, PLEKHO1, TREML1, ARF4, CENPF, IQUB, NEK2, SHISAL2A, ATP1A2

Column: CTI2-13-e1508-s002.xlsx-S3_-_WGCNA-Unnamed_4
Genes (89): CD38, FNDC3B, LPP, SEC24D, DNAJB4, IL1B, CD160, MBD4, GPSM2, AGMAT, THEMIS2, SWAP70, SH2D1B, HDGF, S1PR1, SH2D2A, PDZK1, REEP2, ARHGAP31, CLIC2, EFNA1, CCDC18, PPIB, PARM1, HMGB2, LRRC71, ZFYVE21, UQCRC1, ALPL, TP63, ZWINT, CDC25C, CLDN1, LBR, RORC, PLOD3, TMOD4, SPTBN1, SERP1, SEC24A, CYFIP1, RPA2, MCM4, PSIP1, TFPI2, SASS6, DNASE1L3, CENPW, MS4A6A, LY86, BANK1, ID3, SRM, CENPH, CHDH, CCL17, KLHL6, HNRNPR, SMIM14, CAPN2, LTB, SH3BP5, HDAC1, CYP3A5, RPAP3, GBP3, VSIG8, CCNB1, RANBP1, IL5RA, SPCS3, SYT11, PEA15, PLD4, RCAN1, PDGFA, DNAJC6, PPM1J, TNS3, DEPDC1B, CENPS-CORT, PTAFR, CYB561A3, POC1A, ERP29, ARHGEF26, SNAP23, TTLL10, SLAMF9

Column: CTI2-13-e1508-s002.xlsx-S3_-_WGCNA-Unnamed_5
Genes (90): ADRB2, FKBP14, SNRPB, H1-3, TPM1, MARCKS, PRKN, STAP1, TKT, NCAPG, GFI1, PIF1, GADD45A, CFD, PDXK, CCR3, CKS1B, S100A2, STIL, UTS2B, MCM3, TMEM201, PPP3CC, LYAR, FCER1G, TSPAN13, PTX3, ZFP36L1, PLSCR1, AGR3, IQSEC1, GARS1, S100A10, IL23R, ACTG1, BCAR3, PDCD11, TNNI2, SYK, SLAMF8, MACROH2A1, ECE1, RFC1, FILIP1L, FUCA1, HIP1, SKAP2, ACAD10, HMGA1, PLAC8, CD79B, FGL2, MMP19, SEC13, RPL22L1, PIGK, MYL6B, SLC9C1, MS4A1, RPF2, SERINC2, CLDN3, KDF1, HP1BP3, CMBL, MKI67, ANK2, CD2, PXK, MGLL, LILRA3, KBTBD8, PDIA4, KIF20A, ECM1, PYGL, SELENOK, FBXO6, MCM10, IL6R, WDR49, MRTO4, ANP32B, IL17RB, SMARCC1, ZNF366, IQGAP3, BLOC1S2, CDV3, DIO1

Column: CTI2-13-e1508-s002.xlsx-S3_-_WGCNA-Unnamed_6
Genes (87): RUVBL1, PADI2, KLF3, NPC2, NICOL1, SNX10, RBM33, HERC5, CCDC24, PRDM1, TMEM131L, MLF1, DKC1, PGD, ERGIC1, PLA2G2D, NUSAP1, RBM47, GPR157, PAQR7, MCM2, IFT57, BAZ2B, RAD51, JUN, DEPDC1, CALD1, PRCP, RAB30, SLC25A44, HOPX, GBP7, CHI3L2, AKR7A2, CPE, NEIL3, MZB1, TNFRSF1B, CD52, LAP3, LIMD2, TFPI, TOPBP1, TMEM51, LANCL1, UBE2E2, BCHE, CRIP1, FGD6, EPB41L2, CDCA3, CD1B, MPC1, RPN1, H1-5, TMBIM6, ASNS, GPR160, COX5A, TNFRSF8, NRG1, FBXO5, PLA2G7, ITGA8, TIFAB, MCM6, SEC61G, TIFA, ARHGAP19, CLDN4, ADAMTSL4, NID2, OVGP1, IL12RB2, IMPDH2, PPARG, KIF5B, CD40, PPP2R3A, UCHL1, BLOC1S5, FERMT2, CBR1, HMGB1, MFGE8, TMEM171, LRRC31

Column: CTI2-13-e1508-s002.xlsx-S3_-_WGCNA-Unnamed_7
Genes (78): PCK2, RASSF6, SNX8, SLC15A3, CLPTM1L, NECTIN3, RAPGEF5, ANG, SPC25, ANXA3, DCST1, SLC25A43, LAT2, CALU, PLOD1, SYPL2, CD200, SPATS2, ATP5PF, CUL7, TMEM44, RASGEF1B, ALAS1, SH2B2, NEIL1, IL1A, IGF1, PTPRK, SMOC1, CCND3, BASP1, CCDC50, CYB5R3, CA6, GM2A, GPM6B, TNFRSF25, ANKRD28, POLQ, TMA16, CCR1, BCL7A, CKAP2L, MILR1, TMEM176B, CDC14A, FCN2, H2AX, CD19, MDH2, CEP63, LNX1, KIF2C, HVCN1, KIFC1, MITF, SLC2A5, MX1, PRDX4, ARHGAP24, PIP5K1B, SHMT2, CKB, PRMT9, HTR3E, ZC3H12A, PAIP1, CXCL14, ITGB1, CCR9, PTGER3, PID1, AOAH, MORN1, MTDH, BCL6, MFSD2A, FABP5

Column: CTI2-13-e1508-s002.xlsx-S3_-_WGCNA-Unnamed_8
Genes (77): EMB, BAZ1B, CDC20, USP1, RAD51AP1, CXCL9, RGS17, EED, CD163, IRF5, COMMD8, OLFM3, FABP1, MACIR, CAND2, CHAF1B, GOLGB1, SEL1L, APPL1, WDR76, AICDA, MMRN1, PSAP, ARHGEF28, SPCS2, REEP4, HNRNPD, HSBP1, TGM2, IFI30, MX2, CCR4, DHRS3, RNF19B, UBE2J1, MEF2C, PLK4, TFRC, CCDC70, OGG1, URGCP, VCL, APOBEC3A, SSR4, PILRA, TNFRSF13B, ZNF106, SP140, FAM241A, PTPRF, REXO2, TPD52L1, BIRC5, CMA1, CCDC80, LSM8, SHROOM3, H2BC12, POU2F2, APOD, MCM5, ZNF35, BDH1, CCNB2, MYD88, LMAN2, BMPR1B, CBX3, GZMK, SPAG16, PLP1, ARPP21, MRPS22, CCR2, NET1, RNASE6, GZMA

Column: CTI2-13-e1508-s002.xlsx-S3_-_WGCNA-Unnamed_9
Genes (75): CDC6, BFSP2, SEC61A1, H1-2, L1CAM, GPR146, MGARP, ORC1, STC2, PCLAF, TUBA1A, SLC12A6, HINT3, CXCR5, NDFIP2, TIPARP, FAM81A, POLD4, CCDC112, H1-10, CYBA, NOLC1, SUCNR1, LMNB1, PLBD1, CLSTN1, PRKCD, NRIP1, SLC16A11, TP53INP1, CLEC7A, SERPINA1, TRAM2, SGO1, ANTKMT, RAB20, RASGRP3, SPI1, CXCL10, HS3ST1, CTSH, EREG, TYMS, SLC35E3, VNN2, POLD2, MIS18A, SMS, RSPO3, CADM1, AKR1C1, EEPD1, GPR3, CASP2, KCNJ2, TNFRSF9, REG1A, BTLA, CHST2, HPGDS, ADCK2, ART3, AKR1B1, TNFRSF18, RPUSD3, SATB1, PLEK2, PTGDR, GZMB, INHBA, GUCY1A1, COMTD1, TMED9, TTC22, IL2

Column: CTI2-13-e1508-s002.xlsx-S3_-_WGCNA-Unnamed_10
Genes (78): CLU, ERBB3, PALM2AKAP2, NR0B2, IFNGR2, ANAPC13, THBS2, INSIG1, H2AC15, CYBB, ACSL1, GPR84, TMEM39A, LPCAT1, VGLL4, FRMD4B, SPTB, CSK, IDH1, CXCL8, SPON2, SMC1A, PRC1, LARP1B, SUMO3, HES4, CXCL11, ACAD9, GPR171, KIF15, CXCR3, PAK6, RFC4, RBBP6, ADIRF, PTTG1, H2BC9, NT5E, RWDD4, RARRES1, MS4A7, LRR1, PKMYT1, CSF1R, CD72, RAPGEF1, MEFV, IL21R, CANX, HOXA7, NKIRAS1, REELD1, TNFAIP3, IL13, GPR65, GLA, DRAM1, XTBD1, POLR1F, DEGS2, IGF2BP2, CLEC6A, SLC2A1, SCAMP5, COMMD3, ARHGAP11A, COMMD4, SMC2, SYNE2, HSP90B1, COX6B2, EPCAM, MTCH2, PCGF5, CHAC1, ZNF595, ARFGAP3, FSCN1

Column: CTI2-13-e1508-s002.xlsx-S3_-_WGCNA-Unnamed_11
Genes (70): WDR12, HMGN3, DOK7, KHDRBS3, TRIO, CENPE, CUX1, MATN2, TESC, BIK, SFXN1, CMSS1, PPIL1, HSPB1, CEACAM4, NUGGC, CEP70, ARL5B, EYA2, TRPC3, SFN, ACTL6A, KIT, PXYLP1, IRAG2, TNFRSF13C, H1-4, ARL1, NLRP5, NRN1, EIF2AK3, GADD45B, CD80, PIR, FGD2, TNFSF10, SLX9, AQP3, CENPM, F2R, DENND2A, PRKDC, GSTK1, CD180, MAGED1, BTK, JAKMIP2, IFIT3, LRG1, LGMN, SEC61B, HOXA5, H4C2, BHLHE40, H2BC17, MYBL1, CSTA, ERH, CD96, MDM2, RMI2, MGAT1, SH2D1A, CDKN3, IFT88, BLVRB, BUB1B, DUSP5, ISL2, TMED3

Column: CTI2-13-e1508-s002.xlsx-S3_-_WGCNA-Unnamed_12
Genes (64): MYBL2, ASF1A, CLINT1, TIMD4, CRIP2, GINS2, SYNE1, HAVCR2, MFHAS1, TMED4, TCEA1, LST1, BLK, SMC3, UMODL1, TCEA3, CTSZ, TLR2, STK31, NSG1, CISH, CXCR6, NOP14, SHTN1, LSM5, MS4A6E, GAR1, CLNK, SLC43A1, TGFBI, PLPP1, VEGFA, GPAM, TRAIP, CNDP1, SLC25A4, ZEB2, IL21, SEPTIN10, PREB, FAM13A, RASAL1, ERLEC1, TRAM1, CCND1, A4GALT, NUCLEOLIN, H1-1, BAG3, ENPP2, ELOVL7, TIGIT, ATG5, PRF1, F2RL1, SIVA1, KIF23, PKIG, RUFY3, BHLHE41, DGKG, PDIA6, PTPRE, H3C4

Column: CTI2-13-e1508-s002.xlsx-S3_-_WGCNA-Unnamed_13
Genes (64): NXPE3, SYVN1, EGR1, UGDH, DNAAF4, PRDX3, SIGLEC10, CCR5, H2BC15, ZNF608, C1QB, MEPE, MANEA, RAD21, THAP6, CD63, PKIB, HES1, BCAT1, SCN3A, FUT8, CHPF, GART, SUPT16H, MMP14, BORCS8, DNAJB9, CTBP2, CCDC86, BHMT2, GSTA4, RBBP7, AFDN, GSN, HRH2, UHRF1, PNN, RHBDD2, GDI2, CAMK2B, TSPAN15, MMS22L, DENND3, IL9, PBK, SSBP1, PDZRN3, CBFA2T3, DCHS2, INKA1, XBP1, CIP2A, LMO2, SERPINB6, CXCL13, NOCT, METAP2, SDC1, SORBS2, THBD, KIF11, IFIT1, PRSS23, VPREB3

Column: CTI2-13-e1508-s002.xlsx-S3_-_WGCNA-Unnamed_14
Genes (63): TFEC, SUB1, HMMR, FADS3, MAP7, TIMP3, CAPN7, DERL3, FANCD2, MYOF, BLNK, MCRIP2, KIF4A, LAMTOR3, FHL2, G2E3, SELPLG, CYC1, ARL4A, MRPL39, RAMP1, ARHGAP5, DSCC1, SAMSN1, AFAP1L2, CEP55, IARS1, LILRA5, SQSTM1, LTBR, IGFBP3, LEF1, HDLBP, TEC, H2BC14, COXFA4L3, MSMO1, FKBP3, SLBP, LIG1, GNPDA1, CD2AP, JAG2, KDM4B, CD200R1, KLRK1, FRMD4A, CDK1, ZNF703, RALA, ASRGL1, UPP1, CHCHD10, KLRG1, SSRP1, TRIP13, NT5C3A, C1QC, STX7, UNC93B1, RAB32, PRIM2, SLC39A7

Column: CTI2-13-e1508-s002.xlsx-S3_-_WGCNA-Unnamed_15
Genes (59): KRIT1, KCTD12, PTP4A3, AIMP2, FDFT1, SNRPA1, ID2, FCER2, MS4A2, MDK, TES, GCNT2, MAP3K8, MYO1G, KIF4B, SEMA7A, EFHD2, CHID1, MPEG1, GPAT3, SMIM43, SETDB2, ICA1, GPR15, DNPH1, TUBB2B, STEAP4, SLC44A1, HYOU1, VRK1, WDR43, TACC3, SDF2L1, MXD3, PTPMT1, CIITA, TRIL, EIF4EBP1, TAF9, ESCO2, FBXO30, PTGER2, HEXB, H2AC14, PARPBP, TMPO, OASL, HM13, DLL1, NR4A1, KLRD1, CTNND1, IFI27, GRHPR, MTHFD1L, NCAPD2, SLC38A5, FAM76B, LMTK2

Column: CTI2-13-e1508-s002.xlsx-S3_-_WGCNA-Unnamed_16
Genes (61): CIMAP1B, OXCT1, SNCAIP, APEX2, DBF4, ADAMTS7, RRP7A, KNTC1, CST3, DNAJC9, PRR18, NSD2, TUBA1C, NANS, TFEB, ABCB1, VIL1, CD22, NFKB1, FAM107B, RRBP1, ZWILCH, ELMOD1, RTP4, AREG, SSPN, RUBCNL, CFAP73, NOP16, ARMCX1, PRSS1, GAS7, SPINT1, ARHGAP42, YIF1A, SLC4A5, CCAR1, CPD, CCR10, IL7R, ITGB5, TECR, DIPK2A, CD274, KLRB1, BZW2, STRIP2, CPVL, HEY2, CLEC17A, IGFBP2, SOD2, OTOS, FRS3, PIK3CG, TMEM70, CYP46A1, DMXL2, BACE2, KNSTRN, CKAP4

Column: CTI2-13-e1508-s002.xlsx-S3_-_WGCNA-Unnamed_17
Genes (59): ACKR3, HMGCS1, VIPR2, TUBA4A, RNF144B, PKHD1L1, CLTA, SAMD9, HSPA4L, CLDN11, FRAS1, MYO9A, HMGN5, MIF, SNX9, TRABD, LRP1, KCNQ1, CDCA7, CX3CR1, NR4A2, CAND1, TNIP3, GIMAP4, KNL1, FOXP2, CCNE1, SLC17A9, TCEAL1, NHERF2, ATP5MC3, SNRPG, POLH, IGFBP4, TNFSF11, RPN2, TPRN, SYNGR2, ARMCX3, HJURP, PRXL2A, CTSB, ESR1, MEST, DRC10, TIMM8B, FKBP2, GFPT2, CCR6, TNFRSF17, TREML2, CCDC88A, GEMIN2, SNCB, GNPNAT1, ZGRF1, CEP152, PPFIA2, ZG16

Column: CTI2-13-e1508-s002.xlsx-S3_-_WGCNA-Unnamed_18
Genes (57): CLMN, CCNG2, PYCR1, TNFRSF6B, DNASE2, SLC35C1, SLC2A6, CD9, MRPL36, IL6ST, CTSW, SCN9A, HNRNPAB, WIPI1, CRTAM, DDX60, IDH2, CS, DTYMK, TEX9, MRPS27, SIT1, POLE2, PGM3, XRCC2, MELK, NXF3, INPP4B, RIN3, TSLIG3A, NOP56, GMDS, KYNU, PLD3, CDCA5, PLCG2, OS9, ZNF786, STT3A, ABHD5, ITGA1, PAX9, ARMC2, FLNB, KIAA0408, LPCAT2, OIP5, SNX18, RTN4IP1, PLTP, SERPINB9, JUP, CIT, HERPUD1, ZNF581, LIMS2, STX11

Column: CTI2-13-e1508-s002.xlsx-S3_-_WGCNA-Unnamed_19
Genes (53): DIAPH3, ZC3H14, MOB3B, APBB2, CDCP1, CA1, MAST4, KLHDC2, DCAF12, GAS6, OLR1, MNS1, TRIB3, IRF8, CXXC5, SPATS2L, BCL2A1, POLR2G, PAXIP1, TSR1, ARG1, AIF1L, SEC11C, DST, NCAPG2, CCNI2, FEN1, STAG3, HSD11B1L, MLEC, PRR5L, CAPRIN1, RORA, NCOA3, SNRPD3, STYXL1, SGK1, UBASH3A, PIK3R1, KLF4, B4GALNT1, MAPK13, SLC17A2, NAP1L1, RHOBTB3, IGFBP5, MYO1E, TNFRSF11A, DPEP1, RRM2, CLDN23, WWC3, PIKFYVE

Column: CTI2-13-e1508-s002.xlsx-S3_-_WGCNA-Unnamed_20
Genes (53): NTAQ1, ELL2, UPF3A, FGFBP2, SHISA8, OAS1, GAPDHS, SYNCRIP, MORC4, TCL1A, CCDC34, SSR1, KIF13A, CYP27A1, EYA4, ARL6IP4, DLGAP5, CCL5, TM6SF1, NEK6, HSH2D, TCF4, TNFAIP2, CDH17, GOLM1, E2F8, TM9SF2, CSF2, GNPTAB, TMOD2, ENC1, INA, POLE3, STARD4, ZNF572, SELENOM, INTS5, C1QBP, SRSF1, SSBP2, CDCA4, ALG2, SCARB2, B9D1, FURIN, PVRIG, LMAN1, TCERG1, CENPN, GNG7, CEP43, NAMPT, RUNX1

Column: CTI2-13-e1508-s002.xlsx-S3_-_WGCNA-Unnamed_21
Genes (48): PPP2R2B, RRM1, SERPING1, SLC43A2, SRSF2, BLVRA, LHX5, DARS1, SNX22, OPLAH, UPF3B, CASP8AP2, CDCA2, STK38L, HBEGF, TNF, TYROBP, WNT11, CD8A, CD83, AURKB, ARL9, ITK, TCOF1, SEC14L1, EGLN3, CENPP, CITED2, CSF2RB, EDEM2, GRN, KRTCAP3, GTF2IRD1, MTFR2, SLC7A7, KCNH7, ARHGAP22, HCK, FABP7, RRM2B, SKA1, B3GNT2, RABAC1, ADAM28, LYZ, GLRB, IL13RA1, LRRK1

Column: CTI2-13-e1508-s002.xlsx-S3_-_WGCNA-Unnamed_22
Genes (46): TOP2A, F13A1, P4HB, PIK3R6, PHB1, ARSG, ARHGAP21, ENO3, DUSP1, PALLD, CTNNA1, CAVIN3, TTK, CDK13, LRRC59, PROC, ID1, COCH, H2BC11, GAL3ST2, ARHGEF25, KIF20B, PSMB5, NFKBIA, NCOA7, PNOC, CST7, GINS4, INIP, HDDC2, FOSB, RNF130, SMARCB1, EHMT2, NDC80, CASP6, GGA2, KLRF1, HMOX1, FHL1, ANAPC11, CA8, KPNB1, DYNC2I2, TROAP, ELOVL4

Column: CTI2-13-e1508-s002.xlsx-S3_-_WGCNA-Unnamed_23
Genes (48): MYDGF, NKG7, DERA, STING1, RIPK4, NIN, RACGAP1, H2AC6, TLR7, CASP10, CD300LG, CGA, CHMP4C, MTRF1L, SPRY1, SORD, CDK4, LGALS3, CYP39A1, MTAP, SLC35B1, TERF2, TUFM, MCAM, ATP5MC1, TK1, PLEKHA2, PERP, PDE7B, ANXA4, CEP290, SLC25A10, RGS9, GINS1, TG, CKS2, H4C4, MTHFS, FAM221A, ASAH1, CLDN7, KIF25, TXNDC17, GZF1, ST6GALNAC4, CENPQ, TMEM205, SERPINH1

Column: CTI2-13-e1508-s002.xlsx-S3_-_WGCNA-Unnamed_24
Genes (46): NCR2, DAPK2, EGR4, APEX1, B3GNT7, THY1, TOMM40, RASSF4, FAM20C, POLR3K, ATF7IP2, ABTB2, YEATS4, MRPS11, AXIN2, RFC3, ATOSA, IRF4, GPR34, GZMM, VPREB1, C6, KIR2DL4, OGFRL1, PLEKHH3, SMAD1, ADAM19, BATF, ANXA2, CRADD, VEZT, SHCBP1, SGO2, UBD, CNP, CIBAR1, CALR, KDELR1, BCL2L11, MRPL4, BUB3, TNFRSF10B, P2RY8, ENTPD2, COMMD1, TCF19

Column: CTI2-13-e1508-s002.xlsx-S3_-_WGCNA-Unnamed_25
Genes (37): NAGA, NDUFAF6, INPP5F, EMILIN2, THBS1, CDC45, SAG, BEX1, H4C8, TMEM184A, DUSP4, ACIN1, DSE, NPDC1, UBALD2, MAP2, SNN, NCR1, ACTN1, TFF1, FERMT3, FOXP3, DNAJA4, SKA2, ALDH1A1, PRMT5, ARHGEF39, TPM4, COTL1, PKP4, SIGLEC5, GOSR2, ATF5, HAPLN3, BYSL, PDRG1, CAB39L

Column: CTI2-13-e1508-s002.xlsx-S3_-_WGCNA-Unnamed_26
Genes (39): RAB31, SCT, IDO1, SERPINE1, NRP2, H4C1, FES, PCNA, SPTSSA, NR2F6, PDCD5, FBN1, FAM111A, FTSJ1, RAD17, PXMP4, SERPINB1, PHACTR2, HIF1A, GJB2, COL4A5, MAN1B1, NQO1, ETS2, IL2RA, OTUD5, UBE2G1, VASH1, MYH11, PSMA3, SLCO5A1, CACNB2, PMP22, PCED1B, SAE1, NPPC, RBBP8, BUB1, QPRT

Column: CTI2-13-e1508-s002.xlsx-S3_-_WGCNA-Unnamed_27
Genes (37): TMEM18, FOXB1, ACOD1, WDR18, MTHFD1, FAM111B, NARF, MID1IP1, COQ10A, FOS, UBASH3B, ADA, DOCK6, RHOV, YES1, VGF, UBR7, CAT, RAB9A, AHCY, IL7, SLFN5, EPB41L3, FLNA, CDKN2D, WDFY4, GPR141, PCSK1N, RENBP, DMGDH, GTSE1, IL17F, CENPI, RIPOR1, SPOCK2, KLF2, SMAGP

Column: CTI2-13-e1508-s002.xlsx-S3_-_WGCNA-Unnamed_28
Genes (28): LRRC49, ANKRD24, IL16, EHD4, RABEP1, PRPS2, STAC3, IL17A, KANK2, TIGAR, HHEX, TPX2, MSL3, NR4A3, METTL21A, C1QTNF1, NCAPH2, PIM2, MAP1LC3B, ARSA, TAC1, RHPN2, GEM, PTGES, SPC24, CDK5RAP2, TIMP1, TMEM273

Column: CTI2-13-e1508-s002.xlsx-S3_-_WGCNA-Unnamed_29
Genes (36): HDGFL3, EGR2, CCDC146, GATM, COX11, MAGED2, RELT, CERS4, FXYD1, CHRNE, METRNL, GNG11, MGME1, IFNG, PIK3AP1, APLP1, PDHA1, ERI1, CDKN1A, TSPYL2, KLF10, NCALD, LRRC57, DMAC1, MYRFL, MIDEAS, RGS22, H2AC8, DNAI1, LRRK2, PCGF2, CD69, RMI1, FGF9, AURKA, HSBP1L1

Column: CTI2-13-e1508-s002.xlsx-S3_-_WGCNA-Unnamed_30
Genes (33): VIM, PAK3, SPAG5, BLM, C19orf81, RMDN1, LUC7L3, MAGT1, KCNE3, APOE, FAM178B, GNAI1, ETV7, ANKRD18B, MAOA, GALC, ACP5, TSPAN12, MCTP2, RAMP2, NEBL, TPRKB, NOS1, IFIT2, GALNT3, PTPN6, HAUS2, ITGAM, HNMT, GSS, CEACAM5, ORC6, SLC2A3

Column: CTI2-13-e1508-s002.xlsx-S3_-_WGCNA-Unnamed_31
Genes (31): SCARB1, CDT1, KIF18A, H3C1, RDM1, NOX1, LTA, GEN1, DHRS1, UNG, SANBR, CAV1, IL1RN, SIGLEC6, DERL1, RAB12, SYN1, PNP, CBX1, DSN1, APOC1, RIPK2, CORO2B, FUOM, BORCS5, DDIT4, DUSP16, MCU, CCL4L1, CASP5, GUCY1A2

Column: CTI2-13-e1508-s002.xlsx-S3_-_WGCNA-Unnamed_32
Genes (28): SLC8A1, SERPINA9, SNRPD1, BCL2L14, ENTPD1, SNED1, IER3, ICOS, PFKFB3, CITED1, PCBD1, HIP1R, TMEM213, TST, OSER1, CARD9, ODC1, POP5, TIMM8A, MT2A, ZBTB16, TTLL12, PRRG2, NUDT11, LRRC32, TRIB1, RPRD1A, PLK1

Column: CTI2-13-e1508-s002.xlsx-S3_-_WGCNA-Unnamed_33
Genes (29): PAPSS2, CTSC, HAT1, TAMALIN, LONRF3, LOX, SMTN, LILRA2, SGTA, DDX27, C2CD4B, KIF22, MT1E, DNMT1, ESD, THEM6, AFF3, IL23A, TCEAL8, PAX5, PAK1, ITGA2, GMNN, BDKRB2, PHF6, JAML, DNAJC25, PNPLA5, CCL3

Column: CTI2-13-e1508-s002.xlsx-S3_-_WGCNA-Unnamed_34
Genes (30): KIZ, ARG2, ACTA2, MAP7D3, CXCR4, UBA2, PLK2, BIRC3, ISCA1, RNASEH2B, CCNF, ASPHD2, RNASEH2A, IL4, PLIN2, ADAM17, BCL11A, MT1X, GFRA2, LAG3, CENPT, EFNB2, AFF2, NFE2L2, TIPIN, NDUFA10, AIFM1, CDH6, DLG2, FBH1

Column: CTI2-13-e1508-s002.xlsx-S3_-_WGCNA-Unnamed_35
Genes (27): REXO5, SLC40A1, PDLIM1, IL18RAP, SAT1, MCM8, L3MBTL4, ATOH7, RNF167, DPYSL2, TRAF1, FANCI, NDUFV1, ASF1B, ABO, CSMD1, TOP1, GCA, CYRIA, SMC6, CEBPD, GABARAPL1, NSDHL, DHRS4, MZT1, GDF9, THBS4

Column: CTI2-13-e1508-s002.xlsx-S3_-_WGCNA-Unnamed_36
Genes (27): NAA38, GINS3, UPK3A, CD68, ATP6V1B2, PLEKHA5, MAGEH1, ATP6V0D2, SERPINE2, SIAH3, MAFF, CTSL, NUDT5, EPS8, TLR4, TICRR, PLXNB2, RDH12, EXOSC8, FIBP, NAIP, GPX3, CALCRL, KLRF2, TCF7, CALM3, CD300A

Column: CTI2-13-e1508-s002.xlsx-S3_-_WGCNA-Unnamed_37
Genes (27): GPR35, GSR, NINJ1, POLA2, NFAM1, TEX30, KCNMB1, MIS18BP1, RND1, ITM2A, LRCH1, SNX30, TNFRSF21, STON2, HELB, CASP1, PPIF, GMPPA, MKX, LIF, NEDD4L, CCL18, PPM1E, MCTP1, COX6A2, LY6H, DSG2

Column: CTI2-13-e1508-s002.xlsx-S3_-_WGCNA-Unnamed_38
Genes (27): ZNF503, DUSP2, WDHD1, ITM2C, RAD51C, NPM3, FBN2, NAB1, ANKS6, RRAD, ENOSF1, CCDC167, ANK1, STX3, NUFIP1, ARID5A, DEPP1, SCIMP, PPP1R1B, DDIT3, NEFH, CD40LG, NIBAN3, HK3, CHTF18, FADS1, HASPIN

Column: CTI2-13-e1508-s002.xlsx-S3_-_WGCNA-Unnamed_39
Genes (27): SYT4, EEA1, CD59, CD14, RAB11FIP1, CASP7, RPRML, MACROH2A2, POLA1, TNFRSF19, CD7, EHD3, LDAF1, CNTRL, SESN1, MATK, EVI2B, DDR1, HOXB7, TSPAN7, NUCB2, IKZF2, NEURL3, ADA2, MPV17L2, CA10, MRPL15

Column: CTI2-13-e1508-s002.xlsx-S3_-_WGCNA-Unnamed_40
Genes (25): CCNE2, ARHGAP25, SCPEP1, TGIF1, LRATD1, PSMC3IP, DCTPP1, ZDBF2, CHRAC1, CTSD, DPP7, VAMP1, IL22RA2, SLC16A2, POLR1E, ZNF93, CFAP46, SPON1, ERGIC3, MMP28, CD70, SMPDL3A, LAPTM4B, RIPK1, MMP25

Column: CTI2-13-e1508-s002.xlsx-S3_-_WGCNA-Unnamed_41
Genes (22): IRF7, AKAP12, MYC, PIM3, ATAD2, CEP83, IL18, IDI1, GSTA1, AHNAK, CYBC1, NCAPH, HSPA5, PLA2G15, ELFN2, PDZRN4, FZD2, NKPD1, TLN2, MYO1B, WFDC2, ZNRF1

Column: CTI2-13-e1508-s002.xlsx-S3_-_WGCNA-Unnamed_42
Genes (25): MPP1, SLA, POLD1, HELLS, DHCR7, ZSCAN1, MPPED2, CDKN1C, KIR3DL2, USP36, HID1, ANKRD26, KRCC1, KPNA2, CEMIP2, DNAH8, SNX29, CD5, SPAG4, HSPA1L, PMAIP1, ARHGEF40, TMEM117, KLHL14, CREB3

Column: CTI2-13-e1508-s002.xlsx-S3_-_WGCNA-Unnamed_43
Genes (21): CD6, CXCL16, QPCT, NOTUM, OGFOD3, GATA3, MICU1, ANKRD22, SOX4, LITAF, TRIM9, CTTN, LDLRAD4, ARHGAP17, MGAT5B, FOXM1, TCF3, UBE2S, ANXA1, ADTRP, MPZL2

Column: CTI2-13-e1508-s002.xlsx-S3_-_WGCNA-Unnamed_44
Genes (22): CBX5, THOP1, STXBP1, MVD, PXDC1, TFAM, DSP, MEIOB, GADD45G, IL27, CCR7, SAMD15, CD4, TXNDC11, GSTT2B, OAT, SYTL2, GNA15, HBQ1, ATP23, CNIH2, MRPL17

Column: CTI2-13-e1508-s002.xlsx-S3_-_WGCNA-Unnamed_45
Genes (17): CABYR, JPT2, TUBB6, TMIGD2, SIRT2, GALR2, CINP, MRPL40, RRP8, VASN, APLP2, NUP37, PGAP4, NEURL1, VDR, MGP, LCAT

Column: CTI2-13-e1508-s002.xlsx-S3_-_WGCNA-Unnamed_46
Genes (20): DAPK1, REPS2, OSM, IL26, C5AR1, RGMA, DDX11, RFC5, KCNK6, SHMT1, EI24, WDR45B, TNFSF14, AMFR, IRAK3, NMB, NFYB, NCAPD3, CCP110, GLIPR2

Column: CTI2-13-e1508-s002.xlsx-S3_-_WGCNA-Unnamed_47
Genes (19): ZNF296, MXD1, SPMAP2, POLE, ITGAX, APOL2, ANKRD13A, TUBA8, PPP1R15A, ERI2, DUSP6, IL22, PLA2G4C, WARS1, ST14, UBAC1, NXPH4, ERAL1, KLHL4

Column: CTI2-13-e1508-s002.xlsx-S3_-_WGCNA-Unnamed_48
Genes (16): MAP1LC3A, LILRA1, SUZ12, NDUFAF7, DTX1, CTNNAL1, WDR5, TAF4B, FAM216A, RGCC, BEX2, PHLDA1, BARD1, NTN4, RPGRIP1L, PLVAP

Column: CTI2-13-e1508-s002.xlsx-S3_-_WGCNA-Unnamed_49
Genes (15): RSAD2, TAF15, MMP9, BRI3BP, DENR, SOCS2, CFAP20, HAUS6, SCTR, MTCL1, TMEM121, HES6, LDLR, CCDC180, TCEAL9

Column: CTI2-13-e1508-s002.xlsx-S3_-_WGCNA-Unnamed_50
Genes (14): DPP4, ZNHIT3, RIN2, CASS4, WWOX, SCML1, CNTLN, ATIC, AGBL2, ACO1, ITGA6, NCLN, SAC3D1, LPL

Column: CTI2-13-e1508-s002.xlsx-S3_-_WGCNA-Unnamed_51
Genes (12): STC1, DNER, INCENP, PRNP, LMNB2, CD28, CUL3, CYSLTR2, BBOX1, SLC20A1, TRIM37, CCDC138

Column: CTI2-13-e1508-s002.xlsx-S3_-_WGCNA-Unnamed_52
Genes (13): MRPL21, CTLA4, PRDX2, FOLR2, CKAP5, IMMT, MERTK, MSC, TNFSF13B, LSR, HDX, FOSL1, SUN5

Column: CTI2-13-e1508-s002.xlsx-S3_-_WGCNA-Unnamed_53
Genes (13): SLCO4A1, PCYOX1, HEY1, CCL20, SPDYC, CEP57, SLC43A3, ZBTB32, PDGFD, TUBG1, BOLA3, MAST1, HIC1

Column: CTI2-13-e1508-s002.xlsx-S3_-_WGCNA-Unnamed_54
Genes (13): NRGN, PDCD1, TCEAL4, RASD1, ATRAID, GNG3, SLC25A19, OSR2, NFKBID, VMO1, MCAT, NAV2, APOBEC3B

Column: CTI2-13-e1508-s002.xlsx-S3_-_WGCNA-Unnamed_55
Genes (12): NR1D1, CIAPIN1, FBXO32, RRAS2, CCDC134, CD82, GALNT12, PHF19, ALDOC, GPR18, ACSS2, IL18BP

Column: CTI2-13-e1508-s002.xlsx-S3_-_WGCNA-Unnamed_56
Genes (11): ADGRE1, SDC4, LRATD2, KRT23, P2RY6, NIPSNAP3B, CA9, PRRG4, CTCF, KDELR3, CEP295

Column: CTI2-13-e1508-s002.xlsx-S3_-_WGCNA-Unnamed_57
Genes (10): HINT2, PLAU, CCDC171, PYCARD, KCTD14, OTUD1, FXYD6, SULF2, PLEKHF1, TNFSF8

Column: CTI2-13-e1508-s002.xlsx-S3_-_WGCNA-Unnamed_58
Genes (13): BAMBI, FCN1, SC5D, POLR2I, MSH6, UHRF2, ADGRG1, ABI3, SCARF1, SEC23B, TGFBR1, BEGAIN, YBX3

Column: CTI2-13-e1508-s002.xlsx-S3_-_WGCNA-Unnamed_59
Genes (11): DIRAS2, SNAI1, ALYREF, ZFHX3, CFP, IL1R2, CLEC9A, ZNF438, MRPS2, BCL2L12, MSH2

Column: CTI2-13-e1508-s002.xlsx-S3_-_WGCNA-Unnamed_60
Genes (12): ZNF462, PGP, LIPA, IL1R1, CRISPLD2, CCL22, CLEC4A, TUSC3, MRPL35, UBAP2, CENPO, ZBP1

Column: CTI2-13-e1508-s002.xlsx-S3_-_WGCNA-Unnamed_61
Genes (11): OSBPL1A, TCF7L2, TRAP1, CDC25B, PELI1, ABCA1, CDKN2B, DOK4, ACYP2, PTHLH, ZC2HC1A

Column: CTI2-13-e1508-s002.xlsx-S3_-_WGCNA-Unnamed_62
Genes (11): RASL11A, ATP6V1C2, DIP2C, CDC42EP3, SLC11A2, RALBP1, MRPL19, CD163L1, E2F1, PDCD1LG2, RETN

Column: CTI2-13-e1508-s002.xlsx-S3_-_WGCNA-Unnamed_63
Genes (12): PARVG, TRIB2, SKA3, DNAJC3, NMRK1, SLCO1B3, ATP8B3, PLEK, MRC1, GTSF1, LRRC25, KNOP1

Column: CTI2-13-e1508-s002.xlsx-S3_-_WGCNA-Unnamed_64
Genes (11): MAL, TIMCC, GOT2, KIF21A, CPAP, ICAM2, METTL1, TIMM44, FFAR2, TSC22D1, RTKN2

Column: CTI2-13-e1508-s002.xlsx-S3_-_WGCNA-Unnamed_65
Genes (11): GSTO1, OLFM4, SLC46A3, SLC16A6, CLEC11A, ZSCAN30, DDX1, RTN4R, FTL, CPM, IGFBP6

Column: CTI2-13-e1508-s002.xlsx-S3_-_WGCNA-Unnamed_66
Genes (9): BRCA2, IL4I1, MAPK12, RGS10, SMIM2, CSRP2, CLPP, TBC1D4, CKAP2

Column: CTI2-13-e1508-s002.xlsx-S3_-_WGCNA-Unnamed_67
Genes (10): TFDP1, TUBB4A, SCNN1G, HS6ST1, CDC16, TNFRSF1A, CERK, ACVR2A, CCL1, GRB7

Column: CTI2-13-e1508-s002.xlsx-S3_-_WGCNA-Unnamed_68
Genes (9): ATAD5, PGLYRP2, ZNF878, AKAP1, ACSL3, MAF, GNG13, C3AR1, PPP1R1C

Column: CTI2-13-e1508-s002.xlsx-S3_-_WGCNA-Unnamed_69
Genes (7): BRCA1, BID, NAPSA, ALDH3B1, KCNE4, TOB1, NAV3

Column: CTI2-13-e1508-s002.xlsx-S3_-_WGCNA-Unnamed_70
Genes (7): B4GALT6, CEP112, MYL9, TEDC2, TMEM37, LILRA6, PRSS56

Column: CTI2-13-e1508-s002.xlsx-S3_-_WGCNA-Unnamed_71
Genes (6): RTP5, ISOC2, NR1H3, HIRIP3, DLGAP1, RBM38

Column: CTI2-13-e1508-s002.xlsx-S3_-_WGCNA-Unnamed_72
Genes (7): FN1, PLIN3, DTNA, C16orf95, TCIRG1, NELFCD, LDLRAD3

Column: CTI2-13-e1508-s002.xlsx-S3_-_WGCNA-Unnamed_73
Genes (7): UCHL3, FAM124B, USH1C, CNOT12, FANCA, TIPE1, TMEM38A

Column: CTI2-13-e1508-s002.xlsx-S3_-_WGCNA-Unnamed_74
Genes (7): STARD10, ZNF146, CAPN5, OLFM2, PHLDA2, CEP192, LMO7

Column: CTI2-13-e1508-s002.xlsx-S3_-_WGCNA-Unnamed_75
Genes (6): PTGDS, BCO2, YWHAE, CHAF1A, ZNF541, PTGIR

Column: CTI2-13-e1508-s002.xlsx-S3_-_WGCNA-Unnamed_76
Genes (7): TRPM4, CST6, ZFP37, NLRP12, NIBAN2, SMARCA4, TMEM97

Column: CTI2-13-e1508-s002.xlsx-S3_-_WGCNA-Unnamed_77
Genes (6): SLC31A2, HSD17B1, CCDC106, S1PR3, TPH1, SNRPA

Column: CTI2-13-e1508-s002.xlsx-S3_-_WGCNA-Unnamed_78
Genes (5): SLC30A3, NLRP11, TLE1, ARL4D, FUT7
